Gene lists read by software from the paper's tables and supplementary files (Rummagene). Names were converted to human gene symbols, whatever the organism studied; row order is not kept.

Genes (36): AHR ARG1 BCL6 CCR10 CCR3 CCR8 CD14 CD19 CD1C CD38 CD68 CD7 CD80 CD86 CD8A CD8B CTLA4 CXCR5 FOXP3 FUT4 HLA-G ICOS IL12RB2 IRF4 KIR3DL1 MPO MRC1 NOS2 OCA2 ROS1 SPI1 STAT3 STAT6 TGFBR2 THBD XCL1
Column: fonc-10-569887.nxml--Gene_marker
Caption: types in LIHC and with 31 of the 45 cell types in LUSC ( **Table 2**)  The correlation between PINK1 expression and immune cells related gene markers. (TIMER database)PurityPCD19CD20CD38CD8ACD8BCXCR5ICOSBCL-6IL12RB2WSX-1T-BETCCR3STAT6GATA-3TGFBR2IRF4PU.1IL-21RIL-23RSTAT3CCR10AHRFOXP3CCR8CD25PD-1CTLA4CD68CD11bNOS2ROSARG1MRC1HLA-GCD80CD86CD14CD16XCL1KIR3DL1CD7CD15MPOCD1CCD141

Paper: PMC7683787
